Paper: PMC3161784
Source: Rummagene, which extracts columns of genes from supplementary tables. Genes are given as human symbols even where the study used another organism, and not in the table's order.

Column: pone.0023916.s003.docx-0-Gene
Caption: Oligonucleotide primers (MWG-Biotech) are shown in **Table S1**  Oligonucleotides and Taqman assays used for RT-PCR/qRT-PCR. (DOCX)  Click here for additional data file
Genes (10): GAPDH CEP250 ELOA TBP ODF2 RIF1 RBPJ ZBTB44 CNTRL BECN1
